Paper: PMC5472579
Source: Rummagene, which extracts columns of genes from supplementary tables. Genes are given as human symbols even where the study used another organism, and not in the table's order.

Column: 41598_2017_3456_MOESM2_ESM.xls-default-Gene_Symbol
Caption: of which, 2247 transcripts were present in the TargetScan7 database. From these, 2053 (over 9**1**)  Supplementary Table 1
Genes (2039): H2BC5, ACAP2, TTC9, HIPK1, NOTCH2, F13A1, USP27X, DIPK2A, SLC25A13, USP34, GEMIN8, PIGL, TMEM268, NEK3, FABP3, GNG4, HSPA6, RPS16, KLF3, KLF8, GADD45B, SLC25A25, MFSD2A, MTMR8, GRK6, COL9A2, MSL2, CPAMD8, TTC17, CHRAC1, TMC1, FKRP, PTPDC1, DORIP1, ITGA6, MBTPS1, ZFAND3, LRRC8C, RAB23, CEP70, ADCY7, PGGHG, BRD10, SMAD4, RYK, LNX2, CADM2, EVI2B, LYN, AHI1, EPHX2, USP40, INF2, ARHGEF35, NLRP6, ZFP36, HSPA1A, ZYG11B, FAM13A, ITPKB, RCN1, TNFSF4, ADD1, STK35, IKZF1, OTUD5, WNT7A, FOSL2, NT5E, HAVCR2, ATP6V1G2, STAG1, DPF3, BRWD3, ZNF597, TNFRSF4, ARRB1, SESN3, TMPRSS13, WNT10B, ASPRV1, TRAPPC9, UBE3A, KLRB1, PAG1, AHR, ITPR3, LIMS3, CDHR3, CD7, SGSM3, TRERF1, RPS6, SGSH, JADE1, TAGLN2, METAP1, ANK3, WASF2, SLC22A23, EPHA1, TSPO, ATXN7L1, PITPNM2, GPRC5B, PLCB1, CCDC22, NSUN7, STMN3, PAPOLA, MTMR3, SLC4A4, NDE1, ARB2A, SSU72, PLB1, TTC3, PCBP2, DDO, TBCCD1, MYBL1, SKP2, NOD2, CD274, SEMA4D, RPS24, LRP11, ZHX3, RNF216, MBP, JAK1, ATG9B, TGFBR3, PLXDC2, WDFY2, DNPEP, MAST4, GNAQ, GIMAP1, CAMSAP2, TUBD1, TAF9B, EIF2B1, CD47, TTC13, STAMBPL1, USP20, ZNF462, FLVCR2, TMSB10, REEP1, TYW1, NPEPL1, DYNC2H1, BMI1, WNT10A, SBF2, MYLIP, SHC1, IGF2BP3, MAN1A2, KLF2, PSMB8, CARNS1, CLEC4A, H2AC8, LY75, KALRN, MAP3K3, PBX2, ST6GALNAC2, SPTB, NTRK2, ZMYND8, GLG1, MDFIC, GARRE1, SDR39U1, DPYD, TERT, SLCO3A1, RBM39, SENP7, NUP210, MPI, USP15, ATG16L1, NUBPL, HS3ST3B1, TMEM134, ZBTB25, TMEM107, DENND2C, EPB41, RASGRP1, EIF3H, CLEC2B, FAM53B, PDE12, FCGRT, NFATC3, AMIGO1, ITGB3, SLC9A1, GP1BB, SFMBT1, NOSIP, ZBTB7A, RPL15, ARMC8, GUCA1B, GPR65, TTC16, SYNE1, CSRNP3, FEM1C, USP36, ADAM10, DNAJA4, ILF3, MSL1, HIPK2, ANXA11, PPARGC1B, MYCBP2, RNF138, NCAM2, ZDHHC18, PKP2, RAPGEF6, TCF7L2, SYCP2, RNF43, ASB6, SIK2, FKTN, HSD17B8, ZNF678, CCDC91, AGER, MMEL1, ILKAP, PI4KA, ZFP36L2, PIGA, TENT4B, BCL2L11, TRIM2, OCRL, GFM1, IL4R, C19orf73, DOCK10, PHF8, DCAF16, KCNH2, DENND5A, GCNT4, CAV1, CDC14A, RELCH, COQ2, MAFF, ADGRB3, PNMA5, LTBP3, KCNA3, WDR37, SESN1, GRK2, ZNF839, RC3H1, TTLL11, RBL2, ADGRA3, TNFSF15, RASGRP2, NCK1, PPP4R3A, HAS3, ACSL6, DBT, ORMDL3, CFAP97, QSOX2, ARHGEF9, ACTR5, ATP1A1, H2BC15, CCDC88C, KCNJ14, FASTK, SAMHD1, SLC16A5, ANKS1A, MTSS1, GPBP1, IL24, TCAF2, DACH2, ICAM4, CDCA7L, ABLIM3, CAB39, PPP1R3E, YRDC, SCAP, NPAT, MFSD6L, XPO1, SLC9A9, RNF38, SLC3A1, DUSP1, PAN3, RUNX1, SLC25A30, MFHAS1, CCNL1, SOCS3, IPCEF1, PNMA3, KANK1, S1PR5, ARL4D, LINS1, TBC1D15, DENND1A, PELI2, POU2AF1, TAPBP, ZNF800, BAG3, PABIR2, C12orf57, NGLY1, SLC44A1, ASAP1, HNRNPA0, CPNE8, ASPH, ENTR1, ATP8B2, ALDH1A1, SLC12A9, ZNF318, VPS37B, SLC25A36, MBNL1, HOOK1, CNOT4, PGAP6, RAP2B, PIM2, PRKAR2A, NAIF1, KBTBD6, SLFNL1, CSPP1, TPCN1, PLXNC1, PLCG1, GNG2, KLRD1, ANTXR2, CDKN2A, PGRMC2, OCEL1, SLC4A7, SOAT1, EPM2A, AFF1, MATR3, SPOP, PUM1, CNR2, SGPP2, ALKBH8, PCGF2, EDN1, CCDC117, MT1G, INPP4A, ILF2, MT1E, AK5, MEF2C, CCDC9B, SPEF2, WDR82, TAC3, PITPNC1, FAM184A, SIAE, PSG1, CNRIP1, KYAT1, HOXD1, RPS2, CRYGN, MAP2K6, SMAP2, ZFC3H1, SOD2, ATF7, EIF4G3, MIGA2, SCARB2, L3MBTL3, CRIP3, GPRASP1, FLI1, ZNF343, AGPAT4, KHDC4, TPM2, CUBN, AOAH, DVL1, P2RX7, PHIP, SCLY, SCML1, CYP2J2, CNST, CD55, ATM, ARHGAP27, ARHGEF18, COQ10B, SEPTIN1, ADA, HERC3, KMT5B, ZNF91, SIAH2, HCAR1, TMEM170A, SERF2, BCKDHB, FXN, RIOX2, CTAGE9, WWC3, SURF6, RPL31, RPS6KA3, ARHGEF10, TLE5, SP4, LMO4, EHD1, NIPAL2, KIAA1328, ZFAND4, S1PR4, ZNF655, PDLIM2, COX7B, H2AC16, FNDC3B, KDM7A, EOMES, PDE9A, C11orf96, C6orf136, RAP1B, CIC, TBC1D10C, RPL35, RNF220, PPP3CC, DUSP2, USP24, MORC2, RPGR, RPL10, PAQR8, STARD8, HDAC4, ANXA1, CCL3, TRADD, EPS8, MYC, SLC16A6, CNOT6L, DICER1, HPGD, NLRP1, BATF, CD28, CTSW, ACTR3C, ERGIC2, CDK18, XBP1, ARHGAP26, ATP10A, CNGA3, PPP6R2, KIAA1549, RPL22, UBP1, SCLT1, NUP62CL, ZNF692, UBE2J1, RIN2, SGTB, PYROXD2, LIMD2, RGS2, PPA2, MEOX1, ARHGAP25, CEP68, DNAJB6, NKRF, C2orf15, MOGS, STK4, NCALD, LST1, SUN3, TUBGCP6, PDE7B, CDK8, CCDC30, XPR1, RHEX, ARHGEF4, DEPDC1B, LTK, SEC24A, TTC39C, SHPRH, NECAP2, GNAI1, GZMK, PPFIA1, RPL4, ISG20L2, TUBB1, STOX1, SPIN2B, KRT73, TSPAN32, MED13L, TPRG1, RNF125, YOD1, ATXN7L3, PCDH15, ERCC8, NFIC, NDRG1, BAMBI, PHF20L1, SAMTOR, WBP2, CCNYL1, ADGRE1, CTHRC1, RASSF3, NEO1, GABPB2, ATP9B, SLC45A3, PTK2B, WIPF2, CELF2, ZNF300, ANKRD13D, LY9, CEP83, SLITRK5, CYP3A7, KLHL34, KSR1, CXCR4, NLRP3, TBC1D4, FAN1, C1orf56, HOXC9, ESCO1, EGLN1, MBNL2, SNX29, RIMKLB, CLDND1, CREB1, CD84, RPS15A, FCHO1, NFATC2, DIS3L2, AHNAK, FLNB, NR1D1, FCSK, NOG, EID2, PLLP, CAT, LY6H, NFKB1, THOC2, PM20D2, UBASH3B, PLA2G15, DEPP1, SGK1, GSK3B, GUCY1A1, ZNF563, ATP2B1, SLC25A12, NAPEPLD, AVL9, CMKLR1, CFAP44, ELOVL6, ARID5B, NR2C1, DCAF1, RPL23, IL6R, LIM2, NFYA, KLRC2, ETS1, TLR5, DDX5, WDR27, ZNF783, IFNGR2, SDAD1, TFAP2E, RAB27B, CTDSPL, GYS2, MAP3K5, SH3YL1, CDC42, FCGR3A, AFAP1L2, LY86, SSH2, NFKBIA, RSKR, ZNF263, VPS53, GNLY, DTNA, TMEM123, KIF21B, SRSF11, NCOR1, NR1D2, ATP6V1E2, NOL9, CFHR4, DSTYK, TOB1, CROT, DEFA1, CAMKMT, STIM2, LTB4R, UCP3, ADAM11, CD244, HSF2, FCMR, ZIC2, IL1B, KBTBD11, LTBP1, CD27, CCDC7, KLHL22, NDUFV2, RBMS3, PTCD2, FAAH2, H2AC19, ATXN10, SGMS1, HEG1, ZFP36L1, BTG2, HM13, SLFN13, WWOX, ACVR2B, CAMTA1, ALOX12, PCDHGA5, RPH3A, GLYCTK, SLC26A3, VAV3, GFI1B, LHFPL1, COPS7B, CNTFR, HDC, XYLT1, TAF3, RNF157, CITED2, PPFIA4, INPP4B, P4HA1, CCL3L3, BNC1, GPSM2, MCTP2, TMEM130, DOCK3, USP3, GATA2, TAB2, HDAC6, VAV1, MAGEE1, WWC2, CYCS, PARP8, EPB41L4B, LOXL2, PRPF40B, MAL, MINDY1, RNF44, MCL1, HTR7, ARHGAP31, IMMP2L, NBEA, ACSL5, MAP3K8, CUX2, ORAI1, HOPX, SEMA3E, DPPA4, GLDC, NUDT15, SERPINB9, SNRK, MACC1, BANK1, ALG14, TOR1AIP2, RFXAP, SARAF, ETV3, PTPRC, RXRA, PDE3B, KRAS, H2AC15, POLR1D, SENP3, CXCL14, DNAJB1, CD1C, BZW2, RPL12, CRIP2, SLAMF1, MKLN1, COX10, RASA1, TYROBP, ZNF148, AKAP7, TXLNB, CEP63, KIAA0040, NRBP2, LDLRAP1, C3orf62, CD300A, USF3, GIMAP4, CALML4, ASTN2, ZNF407, P2RY8, ARL4C, ATP2B4, HK1, ATP11A, GOLGA7, UCP2, CSNK1G1, ZNF335, TIMM17B, TUBA4A, MMAA, ADRB2, CLINT1, MED17, MAP3K2, H2AP, HCST, RIN3, PDE1B, FAM3C, ATF6, SELL, SFXN1, UBQLN2, UPB1, ANKRD28, ESR1, RPL22L1, GPA33, KDM5A, P2RY14, FBLN5, HGD, C1orf52, LRIG2, DCAF5, BRWD1, MAGEB3, MEIS1, RGMB, FKBP11, KL, PCMTD2, TP63, JUN, SMARCA1, TTC39B, KRT2, UBE2D4, POLR3B, ATL2, CIDEC, SULT1A1, GALNT12, ZBTB40, MCF2L, MSR1, TENT5C, CD69, PTPN4, ATP2A3, ZC3H6, CACNA1H, STK38, FBF1, HMBOX1, NSD3, TASP1, CEP126, OCM2, TBXA2R, ZNF276, ZNF512B, ADGRL1, IMPACT, TPK1, GIMAP7, SOCS2, UBAC2, LRCH3, LARP1, SLC6A16, HEMK1, ANKRD40, RAB11A, ZNF395, TRIM44, PGBD4, KLRC1, PICALM, TNFAIP3, FOXJ3, RAP2C, PPP1CB, PPARD, SRPX, S100A4, ACSM3, PPP1CC, BRD4, METTL16, CX3CR1, RANBP10, UBE2Q2, GNAZ, MXRA8, CRK, TRIM52, NCOA1, CFHR3, LYRM4, MKKS, PPM1L, NFIA, TRIM10, MAMLD1, CREBL2, STARD10, TXNIP, HMOX2, USP6NL, PRPF39, FAM117B, UBR3, PIGG, TFAP2B, NKG7, OPTN, RBM4, SLC38A12, STOM, FAM110A, TMEM263, VAPB, GJB2, STAT3, MTUS1, CLK1, KLRK1, ST3GAL3, HELZ, ZBTB41, DIP2C, NHSL3, PIK3CA, TMEM143, ADAM8, CCDC93, BTK, CHD6, PPTC7, ATG16L2, KLF11, TMPRSS5, SH3KBP1, ZNF652, OSM, TNFSF8, CCDC59, MC1R, SHISA3, CTSO, MAP4K4, TRPV2, GPR146, SOAT2, TMEM37, CYSLTR1, CD300C, CLEC16A, AUTS2, FIP1L1, KRTAP3-3, ATP1A3, AIRIM, SREBF1, WWP2, PLEKHM3, TIGD7, LFNG, SCG5, KRT72, CD200R1, SPATA2, THUMPD1, TYSND1, VAMP1, ALMS1, PHF1, BBX, ITM2A, UBE2G2, NDEL1, GLRX, PTP4A3, XTBD1, UPF2, PTGS1, NEURL4, PPP2R2D, EIF3M, DHX38, CDC42SE2, CSRNP1, SMPX, ARLN, SGF29, RPS3, EHMT2, ITGAM, ABHD3, RGS18, DIDO1, TTC28, TAFA2, TGFB3, CHMP1B, MORC4, KAT7, SUCLG2, GNA14, MYO5C, ITSN1, SLC35H1, MUSTN1, MLC1, SENP6, C9orf72, TUBGCP5, SLC16A10, COIL, USP10, RASA3, ZNF26, SIL1, KIAA0319L, MAX, SORBS3, APC, LRRFIP1, STON1-GTF2A1L, CALD1, ECRG4, KLHDC1, UBE2B, UTP20, NRXN1, CEP78, PRG4, EID3, ADNP, ANKRD39, ZNF280D, ERGIC1, CILK1, CCNY, TAF4B, ALCAM, SH3RF3, PF4, PLAC8, HHEX, FBXW7, SLC18A2, INPP1, DSC1, AHDC1, DLG1, PNN, CASP10, PIK3CD, ITGA2B, DECR1, ZNF185, TLE4, CAMK4, YY1, RAD54B, DTWD2, TMPRSS11E, ITK, EGLN3, TNS4, CBX4, ARFGEF1, KLHL36, LHPP, KLHL13, FAM78A, GLIPR2, MAML2, SIDT1, ZBTB20, CAMK1D, GPHN, SETD3, FXYD2, MPP7, HPCAL4, GNA15, MBD6, BTAF1, TMCC1, SHF, ABI2, SPIC, OMA1, ASB7, FNIP2, JMY, STXBP5, ABCA1, PATJ, GLIPR1L2, DPP4, ST6GAL1, DNAI2, MKRN1, MTURN, ISM1, WNK1, TMEM106B, POFUT2, TAB1, CNTF, CMTM5, CD1A, RNASET2, PILRA, XK, TNFSF10, ADD3, ZRANB3, FAM8A1, BTG1, ARF1, CAND1, FAM234B, UTRN, FCGR3B, ABL2, SLC36A4, CHKB, LEF1, TC2N, ZMAT1, LMLN, UBASH3A, KAT8, DNAH8, SCNN1A, TXK, TET1, LRFN2, ST3GAL1, STON2, CEBPD, C11orf21, FNTB, ITGA1, CAND2, SPTBN1, ZNF585A, RARG, MCTP1, EFNA1, ABL1, OSBPL5, CR2, GPSM3, PDE7A, MLLT6, PRKACB, C16orf54, AXIN2, NEB, BPTF, SULT1B1, ESYT2, C2CD2L, SLC2A1, CHD9, NPPC, POLM, HAUS3, KLHL3, CNBP, BOD1, SYT16, COL4A5, RBM47, TLE2, TPD52L1, DAGLA, MGAT5B, ZFYVE28, SCML4, FCRLB, CTAGE4, FAM156A, PDE5A, CSGALNACT1, LGALSL, NHS, PRH2, NOL4L, CPOX, C2CD2, COL1A2, MDN1, PPP1R2, SIK1, URB1, RBM19, ETFA, MB21D2, OTUD1, ANKRD13A, ING1, FER, VPS54, C19orf38, RCN3, RUNX3, GALNT14, MAGEA2B, EXT1, GNA11, NUSAP1, STYX, POU6F1, GLI4, KCNG3, OXA1L, DCHS1, CRTAM, VCPIP1, TLR6, KIAA1958, MAPK14, PPM1M, TAF1, MGAT4A, EBLN2, SAXO6, RBM26, UVRAG, PDE6B, PRKAG2, SELP, MPIG6B, HERPUD2, ADCK1, CDK17, PXN, UNC119, INTS10, TAF5, GIMAP8, PCSK5, ZNF585B, PLEKHH2, CARMIL1, CAVIN2, EPC2, RBMS1, CCR2, OPHN1, UBE2F, AKT3, RRP15, ACCS, NGRN, SSH3, PINX1, ATXN2, ZNF609, CR1, CXCL3, SIK3, PRKRIP1, GCDH, TMED4, DOCK9, RASGEF1A, HSPB1, DYNLL2, AGMAT, RABEPK, FOXN3, CACNA1I, DLEC1, ENTPD6, RUVBL1, CHD1, SLC35G3, SEC14L2, THEM4, ZNF513, ZC3HAV1, CATSPER2, ODF2, SDHAF3, RGL2, DGAT1, PDZD2, TNFRSF10D, ODF2L, PRDM12, XKR6, CD48, SON, DENND4A, GAL3ST1, ST6GALNAC1, TMEM139, RIPOR2, ARSD, IL18BP, SH2D1B, SMARCA2, UBXN11, MIA2, CFAP92, ICAM2, PRR7, CCND3, OR7A5, JUNB, UNC45B, APBA2, PLXDC1, SLC41A1, COX18, GPR132, CLK2, POU2F1, TBCC, MPV17L, EPDR1, MALT1, RFX5, CYTH1, ABCD2, SPNS1, ABCD3, HIVEP2, ZEB2, B4GALT1, ITGB2, BCL11B, COLQ, GDPD1, FAM120C, SMC1A, SYNGAP1, B4GALT4, VPS50, SSBP2, VPS13D, MBNL3, BHLHE40, SPECC1, KLHL15, DACT1, TBC1D10A, RAE1, PDE10A, WDPCP, SAMD13, SNAI1, CLU, RAET1E, PWWP2B, SLC2A3, LSS, NBPF14, NIN, GAPVD1, RPTOR, ZNF507, MSN, PGLYRP4, ATP1A4, ZXDC, PPM1B, INTS15, ENPP5, GJD4, FBXO38, PPP4R2, CPM, C6orf120, IGF1R, TEX2, PLEKHB1, TEC, SKAP1, TAFA1, MBD5, SYNRG, PRDM1, NSD1, CTSG, COL24A1, IL7R, DET1, PRKX, BIN2, TNRC6A, TBL1X, DGKZ, JAK3, TBX21, TSPAN18, SPO11, SYNJ2BP, CDIN1, TMC8, CRTC3, TGFB1, BCL9L, PTEN, ASB9, TFPI, STXBP3, PYGM, OTUD4, STAT6, ZNF565, BEST1, PTPN1, KCTD12, TADA2B, SUN1, RABGAP1, VCL, TAF15, UTP23, HIVEP1, VPS13B, HPSE, GHRL, RAB25, ADK, MYZAP, RASA4, NUP160, ALDH7A1, GABBR1, GKAP1, SLC12A7, PNRC1, IP6K2, SNED1, REV3L, MAP2K5, NTN5, TXNRD3, PCSK7, POM121, TANC2, BAZ2B, TNKS, LMTK1, IER2, USP4, ZNF136, DLL1, FANCC, AQP10, BCAS3, PLAG1, ARHGAP30, TWF1, CYRIA, CRLF3, LMF1, TIFA, GPR137C, PCDH10, CDC42BPA, GIMAP2, CAPN2, ENTPD4, SBDS, CD74, MSRA, TMEM63A, HLA-G, FASLG, SATB1, CIRBP, KCNJ12, CDC42SE1, TMEM150A, TMUB2, LENG8, DISC1, KLRC3, SLC16A14, MAP3K6, ZXDA, TENT5A, ETS2, RRN3, GPR183, TMEM161A, RNLS, MYL4, CNNM3, PRKAR1B, CUX1, FOXJ1, RGS12, PTGDR, NBPF1, HECA, NELL2, NSUN5, LMBR1L, RABGAP1L, MAP2K1, RPS9, SIRT5, PLCL2, TMCC3, TJP2, TRMO, IGLL1, PMM2, ARHGEF2, TOM1L2, MTMR10, POLG, HEATR5B, FHIP2B, EDA, TCP11L2, GPR150, NOL10, FZD6, ZBTB10, SCMH1, GRIP1, TRIM73, PREX1, PRDM16, CLDN5, LYPD5, TIMD4, OTULINL, SALL4, CCDC167, SORBS1, CLYBL, CD1B, DNER, GP6, DGKD, ZFAT, IL17RA, ITPRIP, ENOSF1, GNB5, UBR4, FKBP5, TASL, ZNF236, HSBP1L1, PRRC1, MARVELD2, POLR3E, CST7, PTGER2, ZMAT3, WDR33, CCDC42, ZDHHC11, RPL17, RASSF4, FAM193A, LIN7C, NACC2, AMN1, RFESD, ADH1A, LRRN3, SMAGP, GP1BA, FNDC3A, TFAP4, TCF12, PLEK, CA5B, GIMAP5, FOXO1, KLHL11, AP3B1, TNK1, SLC25A26, MTMR12, PHF20, COMMD1, ANO6, LIX1L, PSIP1, ARHGEF11, RNASE6, HBD, RNF112, SFT2D3, NIPAL3, MBTD1, SETD6, NET1, IL20RB, IL6ST, ZDHHC14, ELF2, MNT, IDUA, TCF7, TKTL1, MAP4K3, RBBP6, TCF20, PRPF18, POLE3, FAM153A, H2BC11, ATRX, RASSF6, LCLAT1, TECR, TNRC6C, NLN, DNAH2, RNF126, ULK3, DDX31, ZFYVE9, RAP1GAP2, FBXO21, PAIP2B, MED9, KCNAB3, CLN3, RPS6KA5, SNRNP200, ALPK1, FHIP1B, ITGAL, RBM25, TSC22D3, PLXNA4, B3GNT2, SDR16C5, AKAP19, TNF, PLEKHG3, RPL18A, LPP, HEMGN, MMRN1, GPRASP2, PIK3R1, GSTK1, FEZ1, SPEG, CPA3, NECAP1, ITGA5, TCEA3, ISCA1, NSMCE3, IGSF8, CFAP45, CDC25B, BCAS4, MYBPH, LIPT2, RAB8B, IRF2BP2, TAGAP, ZNF566, VPS8, TMEM135, FLOT2, PRX, CYP2F1, C1QTNF3, AKTIP, CALM1, EEPD1, DAAM1, ATP11B, RALGPS1, SLC7A6, AP1AR, ID2, HK2, PACSIN2, TNN, PTPRJ, SCAI, ROBO3, MAP3K1, TSC22D1, L3MBTL1, IRF3, TUBA8, C2CD3, KDM4C, AMT, SORCS3, GLYAT, MICALL2, APOLD1, HSF5, SNX18, ARL15, PHF2, PIGS, BDH1, TMIE, HACD4, NPAS2, RFX3, PPP1R15B, TERF2IP, TRAT1, RAB38, GALT, DTX1, FBXL16, TRIM47, ZNF541, RUSF1, IKBKE, RALGAPA1, SVIL, DOP1A, CPSF7, DOCK2, NEXN, ZNF160, ADORA2A, AMPD2, VSIG1, PER1, KAT2B, ACTR3B, FLT1, ADGRG1, RSL1D1, JADE2, SUMF1, ZNF324, PIAS1, SGK2, LTB, MYOM2, IFNG, ARHGEF5, VSIR, COL5A1, SPIN3, LMO2, TLR2, GPATCH2, ZRSR2, IFNA8, EI24, RBM8A, FHL1, ITGAD, CCT8, C21orf91, ERC2, CDR2, DDIT4, NME3, EPHA4, CSAD, TNRC6B, MARCKSL1, RANBP6, HAVCR1, RNF111, CBLB, INO80E, TSPAN14, SRGN, NISCH, VAMP5, NMNAT3, PPP1R15A, PPP6R3, SLCO1B1, HBP1, PDE4DIP, MSI2, PRKN, RGS14, PILRB, KDR, SLC25A45, SLC25A28, CASS4, BBS9, SMARCC1, SDCBP, ANXA6, C1orf162, STARD4, SIAH1, PPBP, RRP1B, UST, H2BC26, TSPYL1, NXF1, FOS, SHC4, XPO4, OTUD3, XPO6, KDELR2, PDK1, MYLK, AKNA, GPKOW, MED27, DEDD2, STX3, FBXL17, SCFD2, ZNF41, RCBTB2, CCDC15, IGFBP7, PIGK, ARHGAP15, SLC40A1, PIM3, DIAPH2, TCF4, SELPLG, C1orf159, CDH23, TSPAN12, CYB561, TMEM71, FARSB, SH2B1, RUMY4, FITM2, PDZD8, MAGEC2, CHEK2, BNIP3L, PNPLA8, BTBD8, CACNA2D4, B2M, TGM1, RASA2, HBEGF, DDX21, MARCHF9, CES4A, TRIB2, PTPN2, IRF2BPL, EEA1, SLC6A15, SLCO2B1, OR51E1, EPPK1, EMILIN2, IQCK, PCGF5, EDAR, ICAM3, TSPAN2, TRIO, IL23A, H3C7, GALK2, TAF5L, RSAD1, ATRN, ANKS6, CD40LG, KLHDC10, CLEC1B, ORC5, KLF5, OGDH, LLGL2, DRC2, ATAD3B, ULK2, LONP2, ECSIT, PTPN3, SORL1, HAPLN3, SYNE2, SAMD3, GBP5, EHBP1, IL13, EFHC2, ZNF331, ARRDC4, CDC42BPG, NBPF3, TSC22D2, CRBN, CD36, ALS2CL, FRMD4A, GCH1, KLF12, ARHGAP32, GPRIN3, TMEM131L, AGTRAP, CBFA2T3, TMTC3, PLEKHA8, HHAT, VIPR1, RDH10, SMG7, NAT9, ADAMTS4, PRKCB, ZBTB11, RCAN3, PIP4K2A, H2BC21, NR1I2, ARL4A, BCO2, PSTPIP2, FAM199X, VAPA, SYTL3, VEGFC, AHCTF1, KLRG1, TPSAB1, PRKAA1, MTRF1, ZNF831, PPIG, RHOH, HYCC2, TRDMT1, BLTP2, KICS2, ANOS1, SH2D1A, RAB37, ANGPT1, HERC4, SEPTIN14, NECAB3, LRRC8A, SLAMF7, NFKBIZ, DLK1, PCYOX1L, TNS1, FGR, HUS1B, SMAD3, RELN, GPR68, ARMH3, PTGER4, PABPC1L, ZNF618, MEIOC, ECE1, MECP2, ERCC5, KDF1, FBXO11, PRDM2, ATG5, ADA2, AKAP10, AS3MT, GPC3, PEX14, DOP1B, SERPINB1, SH3BP5, BANP, AMMECR1, KLRC4, ITGAX, COQ8A, ZMIZ1, OXR1, MUC1, METTL21A, PRKCQ, PI16, CXCL2, RGPD1, ERP27, MYH3, RAB29, NDRG2, KARS1, HVCN1, DOK6, C1GALT1, WDR88, PIK3CB, NINJ1, GFRA2, MEF2A, RNFT2, PBX1, MOB2, TECPR1, PDE4B, HELB, PRRG2, GLUL, IQSEC1, PHYHD1, PIK3R6, LRP8, IP6K1, CLEC18B, MTPAP, RECK, PUM2, TSPYL4
